Paper: PMC5828244
Source: Rummagene, which extracts columns of genes from supplementary tables. Genes are given as human symbols even where the study used another organism, and not in the table's order.

Column: 12967_2018_1416_MOESM1_ESM.docx-0-Gene
Caption: The participants were genotyped for 6**1**  Additional file 1: Table S1. TaqMan™ OpenArray™ custom assay designs of candidate gene SNPs included in the present study. Table S2. Rationale for the inclusion of the 64 single nucleotide polymorphisms (SNPs) in the present study. Table S3. Thermal cycling conditions. Table S4. Further details of the single nucleotide polymorphisms (SNP) included in the present study. Table S5. Socio-demographic and clinical characteristics of the study samples. Table S6. Genotype frequencies of single nucleotide polymorphisms (SNP) in fibromyalgia (FM) and non-fibromyalgia (controls, HC) women
Genes (31): CREB1, DRD3, GBP1, APOE, PCLO, NOS3, DRD4, P2RX7, GPX1, SERPINA1, TXNRD1, GABRB3, CRHR1, MYT1L, MTHFR, HTR2A, ADRA1A, CNR1, GCH1, ADRB2, MAOA, SOD2, SNAP25, TACR1, OPRM1, SLC6A4, SCN9A, FKBP5, COMT, ADRB3, TAAR1

Column: 12967_2018_1416_MOESM1_ESM.docx-5-Gene
Genes (26): COMT, PCLO, SCN9A, SOD2, TAAR1, MTHFR, ADRA1A, SERPINA1, MAOA, GCH1, TXNRD1, FKBP5, CRHR1, CREB1, MYT1L, ADRB2, SLC6A4, DRD3, HTR2A, ADRB3, DRD4, APOE, TACR1, NOS3, P2RX7, GABRB3
